Paper: PMC10824999
Gene lists read by software from the paper's tables and supplementary files (Rummagene). Names were converted to human gene symbols, whatever the organism studied; row order is not kept.

Column: Table_1.docx-0-Genes
Genes (77): ABI3BP, ACTB, ADAR, ADIRF, ADORA2A, AGO2, ATG12, ATP13A1, B2M, BRPF1, BTNL8, CD160, CD3E, CD80, CD8A, CFD, COL12A1, COL1A1, COL5A1, CPM, CSF1R, CST7, CTHRC1, CTLA4, CUL3, DCN, DPH5, EMP1, ERAP1, FHL2, FN1, FRZB, GEM, GUCY1A1, IER3, IFNAR1, IL2RA, INF2, JMJD6, JUNB, KIR2DL2, LMNA, MAP3K7, MED16, MGP, MYLK, NDRG2, NDUFAF6, NUSAP1, OXSM, P4HA3, PDCD1, PDCD6IP, PDIA3, PDLIM4, PIGQ, PLA2G2A, PPP1R14A, PPP1R8, RARRES1, RBCK1, RCE1, RGS5, SELENOP, SLAMF1, SLAMF7, SLC25A32, SLC7A11, SOD2, TBK1, TBX21, TMEM127, TNFRSF9, TNFSF8, VPS16, VPS4B, YIF1A

Column: Table_1.docx-0-Genes_1
Genes (77): ACTA2, AHSA1, ANGPTL2, ATG10, ATG3, ATXN7L3, BTLA, C1S, CAD, CAVIN3, CCN1, CD226, CD244, CD2AP, CD4, CD86, COL5A1, COL8A1, CRABP2, CRIP2, CXCL10, CXCL12, CXCL2, CYP1B1, DCP1A, DIAPH3, DPT, EIF3H, ELN, ERP44, FILIP1, FOSB, GADD45B, GPC3, GZMA, HAVCR2, ID3, IFNAR2, IFNGR1, IFNGR2, IGFBP7, IKZF2, ITGA11, ITGA5, KAT6A, KIR2DL3, MED23, MEF2C, MEN1, MMP2, MYH10, NDUFS1, NPLOC4, NR4A3, PDCD1LG2, PDSS2, PGF, PIGS, POSTN, PPP2R3C, RGP1, RNF31, SLC3A2, SNAI2, SPCS1, STAT1, STEAP1, TFRC, TGFB1, THBS1, THBS2, TMIGD2, TNFRSF1B, TNFSF13, TNFSF9, WDR7, WIPI2

Column: Table_1.docx-0-Genes_2
Genes (73): ABI3BP, ACTN4, ADAMTS1, ANAPC15, ANTXR1, APOD, ATG101, ATG5, BTN2A2, C1S, C3, CALM2, CALR, CCN5, CD27, CD274, CD8B, CDKN1A, COL6A1, CRIP1, CSRP1, CTHRC1, CXCL9, DET1, DUSP1, EGFR, EMC2, ENTPD1, FADD, FAM13C, GUCY1B1, GYS1, GZMB, ICAM1, IDO1, IGFBP5, IGFBP6, IKBKB, IKBKG, INHBA, JAK2, KLF16, KLF4, LAG3, LOXL1, LOXL2, MED24, MGP, MOGS, MYH11, MYL6, NUP188, PI4KB, PIGU, PIM1, PRKCSH, PRSS23, RARRES2, RGS16, RIC1, RPN1, SCAF4, SERPINE1, SPON2, SRRT, STAT2, TGFBR2, TIGIT, TNFRSF13B, TPM4, UBE2G2, WDR83, ZCCHC14

Column: Table_1.docx-0-Genes_3
Genes (68): ADAM12, ADH1B, ANGPTL4, APOLD1, ARF6, BCL2L1, BECN1, BTN3A1, CAV1, CCDC80, CD276, CD28, CEP55, CFLAR, COL3A1, COL6A2, CSRP2, CYB5R3, CYP1B1, DICER1, EMC3, FBLN1, FOXP3, GSN, GZMA, HAVCR1, HCFC2, IFNG, IL10, INO80, IRF1, KMT2A, LAIR1, LOXL1, LOXL2, MGAT1, MYH9, NCKAP1, NDUFA13, NDUFS4, NT5E, PDCD1, PDLIM1, PIGK, PLAUR, PPP2R2A, PSMB9, RARRES1, RIN2, S100PBP, SAT1, SMG7, SOCS1, SRSF7, SULF1, TAGLN, TINAGL1, TMEM176B, TMEM208, TNFAIP2, TNFAIP3, TNFAIP6, TNFRSF13C, UBA2, UBE2N, UFC1, WWP2, ZFP36

Column: Table_1.docx-0-Genes_4
Genes (69): ADAMTS4, ATG14, BOLA3, BTN3A2, CCN2, CD248, CD40, CD48, CHIC2, CHMP5, CLU, COL11A1, COXFA4L2, CPXM1, CRYAB, CST3, DNAJC13, DSTN, EMC4, FAS, FITM2, GZMB, HDGFL2, ICOS, IGF1, IGFBP3, IL10RB, IPPK, ITGB1, JAK1, LGALS9, LIPT2, LOX, LUM, MGST1, MTA2, NFKBIA, NKG7, NUBPL, NXT1, OAZ2, PIGT, PSMB8, PSMG1, SARNP, SERPINF1, SFRP2, SPARCL1, SPHK1, STOML2, TAB1, TAP1, TIGIT, TIMP1, TLN1, TMEM119, TMEM176A, TNFRSF14, TNFRSF1A, TNFSF18, TPM2, TRADD, UAP1, UFL1, VCAN, VDAC2, VTCN1, YAP1, YIF1A

Column: Table_1.docx-0-Genes_5
Genes (70): ABL2, ADAM12, ATG7, BRAT1, BTNL2, C3, CD247, CD58, CD96, COL1A2, COL6A1, COL8A1, COX6C, CTSK, DNTTIP1, DOT1L, EFEMP1, EMC6, FHL1, FIBIN, FLNA, FN1, FNTB, GJA4, GPAA1, HEMK2, HEXIM1, ICOSLG, IFNG, IQGAP1, IRF9, KCNE4, KDR, LOX, MAPK1, MCAM, MFAP4, MGST3, MORF4L2, NDUFA11, NECTIN2, NR4A1, OGN, OLFML2A, OTUD5, OTULIN, PHLDA1, PKN2, PLAU, POSTN, PRF1, PTAR1, PTGDS, PTP4A3, RB1CC1, SERPINF1, SETD1A, SLC40A1, SUSD6, TAB2, TAP2, TNFRSF12A, TNFRSF4, TNFSF4, TPM1, TRAF2, TRPM7, USP7, VPS29, ZC3H3

Column: Table_1.docx-0-Genes_6
Genes (61): A2M, ACAD9, ACTB, ASPN, ATG9A, C1R, CAPZB, CCL2, CCN2, CD70, COL12A1, CPE, CREBBP, CTLA4, CYP1B1, DCN, EGR1, EMC8, F8A1, FLNB, GALE, GFPT2, GLS, GPX3, GREM1, HDAC1, HIRA, HSPA13, HTRA3, IST1, ISYNA1, ITGB1, JAGN1, KIR2DL1, LGALS1, LRPPRC, MAP1B, NCBP1, PCBP2, PCED1B, PODN, PPP1CA, PRF1, PTPN2, RBM15, SETDB1, SFRP4, TAPBP, TBX21, TGFBI, THY1, TIMP3, TNFRSF8, TNFSF13B, TNFSF15, UAP1, UBR5, UXS1, VPS13A, VPS35, VSIR

Column: Table_3.docx-0-Disulfidptosis_related_gene
Genes (337): A2M, ABCA7, ABI3BP, ACAP3, ACBD4, ACIN1, ACTA2, ACTN4, ADIRF, AGAP1, AHNAK, ANKRD36, ANXA1, ANXA2, AP3S1, APBB1, APOL1, APOLD1, ARL4D, ARL6IP4, ATAD2B, ATF3, ATF4, ATP5F1A, ATP5MC3, ATP5PF, ATP6V1H, B3GLCT, BAZ2A, BCL6, BET1L, BFAR, BICDL1, BLTP2, BPTF, C2CD5, CACTIN, CANX, CAPZB, CARD19, CCDC125, CCDC136, CCDC18, CCDC6, CCDC93, CCL4, CCND2, CCNT1, CCZ1B, CD151, CD2AP, CD36, CD4, CDK5RAP1, CDKN1C, CEMIP2, CHD2, CHMP2A, CHORDC1, CHST7, CHUK, CKB, CMTR2, CNDP2, CNOT6L, COL6A3, COPZ1, CORO1B, COX4I2, COX5A, CREBRF, CRTC2, CRYAB, CTNNAL1, CXCL13, CXCR6, DCLRE1C, DCUN1D4, DDX17, DGKD, DGKH, DHX36, DHX38, DIS3L, DNAAF9, DNAJA4, DNAJB14, DNAJB4, DNPH1, DUSP1, DUSP3, EGR3, EIF3J, ENTPD4, EPAS1, EPB41, ERCC6L2, ETV3, FABP4, FAM13B, FBXO7, FCGR3A, FCHO1, FLNA, FUS, GLS, GPAT4, GPKOW, GTPBP1, GUK1, GYPC, H3C4, HAUS3, HEBP1, HES1, HLA-F, HMGB2, HNRNPA2B1, HNRNPH1, HPS4, HSD17B4, HSP90AA1, HSPA1A, HSPA1B, ICAM3, ID2, IFRD1, IGFBP7, IL7R, INPP4B, IQGAP1, IRF1, ISCU, ITGA2, JOSD1, JUN, KANSL1, KAT5, KDM4C, KDM5D, KEAP1, KIAA0930, KIF9, KLF13, KLHL42, KLRC1, KPNB1, KRR1, LETM1, LGALS1, LMOD3, LOX, LYZ, LZTR1, MACF1, MALSU1, MAP3K10, MBNL1, MDFIC, MED17, MEX3B, MGP, MIDN, MORF4L2, MR1, MRPL18, MS4A6A, MT-ATP6, MT-ATP8, MT-CO1, MT-CO2, MT-CO3, MT-CYB, MT-ND1, MT-ND2, MT-ND3, MT-ND4, MT-ND4L, MT-ND5, MT2A, MYADM, MYCBP2, MYH9, MYL6, MYL9, MYLK, MZT2B, NAP1L2, NBEAL2, NCBP1, NDUFA11, NEU1, NFKBID, NIBAN1, NKTR, NPIPB5, NR4A3, NSMAF, NSUN3, NUP155, NXPE3, OST4, OTUD1, P2RY8, PABIR2, PAFAH2, PAQR3, PDE4B, PDLIM1, PEBP1, PELI1, PHF1, PHLPP1, PIGG, PLEKHA1, PLOD2, POC1B, POLR2F, PPDPF, PPIG, PPP1R13B, PPP1R14A, PPP1R15A, PPP2CA, PPP2R5C, PRELID1, PRIMPOL, PRR4, PTBP2, PTPN22, RABGEF1, RANBP2, RBM39, RBM4, REX1BD, RGS1, RGS2, RGS5, RING1, RLIM, RNF185, RPGR, RPL36AL, RPS6KA3, RUNX3, S100A10, S100A4, S100A6, S100A9, SAT1, SBDS, SCLT1, SCML1, SDF4, SERINC1, SERP1, SERPINE1, SIRT7, SLC16A4, SLC17A5, SLC25A16, SLC31A1, SLC35A2, SLC37A3, SLC38A1, SLC38A2, SLC3A2, SMCHD1, SMDT1, SNTB1, SNX25, SON, SORL1, SOS2, SPG11, SPTAN1, SRSF5, SSR1, SSR4, STAT4, STK4, STX7, SUB1, SUMO4, SYNE2, TAF1B, TAF7, TAGLN, TAMALIN, TANGO2, TBCK, TGFBI, THAP2, TIMP1, TIMP2, TIMP3, TLE4, TLN1, TMBIM6, TMEM175, TMEM38B, TMX3, TMX4, TNC, TNFAIP3, TNIP3, TNK2, TNRC6A, TOGARAM1, TPM1, TRA2A, TRIP6, TSC22D1, TSPYL1, TSPYL2, TTC39B, TTN, TXNIP, TYMP, UPF2, USP20, VEGFA, VPS13B, VPS33A, WDR44, YBX3, YJU2B, YTHDF2, ZBTB38, ZC3HAV1, ZMAT1, ZNF302, ZNF655, ZNF680, ZNF821, ZNF875, ZNHIT1

Column: Table_3.docx-0-Disulfidptosis_related_gene_1
Genes (406): A1BG, ABHD3, ABI1, ACADVL, ACP1, ACTB, ACTN4, ADIPOR1, AKR1A1, ALG5, ALKBH7, ANKRD28, ANP32B, ANXA1, ANXA2, ANXA7, AOAH, APLP2, APOC1, APOE, AQP9, ARF4, ARFGAP3, ARHGAP26, ARHGAP35, ARHGDIA, ARIH1, ARL5A, ARSA, ATOX1, ATP1B3, ATP2A2, ATP5IF1, ATP5ME, ATXN7, BANF1, BAX, BCL2A1, BCL6, BHLHE40, BRMS1, BSG, BTG2, C1QA, C1QB, C1QC, C3, CACUL1, CAP1, CAPZB, CARD8, CCDC167, CCL3, CCNL2, CCPG1, CD27, CD38, CD44, CD52, CD55, CD59, CD63, CD79A, CDK16, CDK19, CDK2AP2, CEMIP2, CEP290, CERS2, CHCHD7, CHPF, CLEC10A, CLPTM1L, CLTA, CMTM2, CMTR2, CNPY2, COPE, CPEB4, CREB3L2, CREBRF, CRELD2, CRTC3, CTSD, CUTA, CXCL10, CYB5A, CYBA, CYP20A1, DAB2, DAD1, DAZAP2, DDOST, DDX27, DERL3, DHX36, DIDO1, DNAJB9, DNAJC1, DPP7, DPP9, DSTN, DUSP1, DUSP5, EAF2, EEF2, EGR1, EIF2AK4, ELK3, EMP3, ENOPH1, ENSA, EREG, ERGIC3, ERLEC1, ERN1, ETS1, EVI2B, EZR, FAM174A, FBRSL1, FBXO33, FCGR3B, FCN1, FCRL5, FILIP1L, FIS1, FKBP11, FKBP2, FKBP4, FLNA, FN1, FNBP1, FNDC3A, FNDC3B, FOLR2, FOXO1, FOXO3, FRMD4B, FTL, G3BP2, GADD45G, GAS6, GK5, GLA, GLCCI1, GNB2, GPRIN3, GRK2, GSTP1, GZMK, H1-10, H2AC18, HACD4, HACL1, HAX1, HDLBP, HERC4, HERPUD1, HLA-C, HLA-DQA2, HM13, HMCES, HMOX1, HNRNPH1, HNRNPK, HNRNPU, HP1BP3, HSP90B1, HSPA6, HSPB1, ICAM2, ID2, IFI27L1, IFNGR2, IGLL5, INSIG1, IQGAP1, ITGA1, ITM2C, ITSN2, IVNS1ABP, JCHAIN, JPT1, JSRP1, JTB, JUN, KDELR1, KDELR2, KDM6B, KIN, KLF2, KLF4, KRT81, KRTCAP2, LAMP2, LAMTOR5, LDLRAD4, LMAN1, LMAN2, LMF1, LMNA, LRCH3, LRPAP1, LRRFIP2, LSMEM1, LY96, MACF1, MAFB, MAN1A1, MANEA, MANF, MBOAT7, MEI1, MESD, MPPE1, MRPL51, MRPS31, MS4A4A, MSL2, MT-ND1, MT-ND2, MT-ND3, MT-ND4L, MXD1, MYDGF, MYH9, MYL6, MYO5A, MZB1, NASP, NDUFA11, NDUFA12, NDUFB11, NDUFC1, NDUFS6, NLRP3, NPC2, NRDC, NSF, NSUN6, NUCB2, OS9, P4HB, PCF11, PCMTD2, PCNX1, PDCD4, PDE4B, PDIA4, PDIA6, PDK4, PDLIM1, PDXDC1, PEBP1, PHPT1, PILRB, PIM1, PLPP5, PPIB, PPP1R10, PPP1R13B, PRDM1, PRDX4, PRDX5, PREX1, PRR13, PSAP, PSD4, PSMB6, PSME4, PTBP1, PTGDS, PURB, RAB7A, RABAC1, RAC2, RAN, RANBP2, RANBP6, RAP2B, RB1, RB1CC1, REL, RER1, RESF1, RGCC, RHOB, RICTOR, RLIM, RNF103, RPN1, RPN2, RPS19BP1, RPS26, RRBP1, RUNX3, S100A10, S100A12, S100A4, S100A6, S100A8, S100A9, S100P, SAMSN1, SCO2, SDC1, SDF2L1, SEC11C, SEC14L1, SEC24A, SEC61A1, SEC61B, SEC61G, SEL1L, SELENOM, SELENOP, SELENOS, SEMA4A, SERF2, SGK1, SH3BGRL3, SIL1, SKAP2, SKIL, SLA, SLAMF7, SLC2A3, SLC38A2, SLC3A2, SNAP23, SNRPB2, SNRPD2, SNRPD3, SOS2, SPAG4, SPATS2, SPCS1, SPCS2, SPCS3, SRGAP3, SRM, SRP14, SRPRB, SSR3, SSR4, ST6GALNAC4, STK17A, STRBP, STT3A, SYNE1, TAF8, TES, TGM2, THBS1, THEMIS2, TIMP1, TLN1, TMED9, TMEM176B, TMEM208, TMEM258, TMEM59, TNFAIP3, TNFRSF17, TNK2, TRAM1, TRANK1, TRIB1, TRIM24, TRIM69, TSPAN14, TUBB, TUBGCP6, TXNDC11, TXNDC15, TXNDC5, TXNIP, TXNL1, UBE2J1, UBR4, UFM1, UHMK1, USP34, VAPA, VCAN, VCP, VIM, VPS28, VPS29, VPS37B, VPS4B, WAC, WDR74, WIPF1, XBP1, XCL1, YWHAE, ZBED4, ZBTB40, ZFAND2A, ZFP36, ZNF292, ZNF638, ZNF706, ZPR1

Column: Table_3.docx-0-Disulfidptosis_related_gene_2
Genes (321): ABCF1, ACTN4, ACTR8, ADA2, ADAM10, AHNAK, ANAPC11, ANAPC4, ANKRD13D, AP4B1, APC, AQP3, ARHGAP21, ARRDC1, ASNS, ATF4, ATP1A1, ATP1B1, ATP5F1D, ATRAID, ATRX, AURKAIP1, B4GALT1, B4GALT7, BAG3, BAZ1B, BPTF, BRD2, CALU, CAPN15, CAPZB, CBL, CCDC144A, CCL20, CCL3, CCL4, CCND2, CCR7, CD163, CD52, CDV3, CEMIP2, CFLAR, CHMP1B, CHTOP, CISD2, CKLF, CLSTN1, COMMD3, COPS7A, COX7A2, CREG1, CST3, CTSD, CYTH4, DCP1A, DDX27, DDX39B, DERL1, DNAAF1, DNAJA1, DNAJA4, DNAJB1, DNAJB12, DNAJB4, DNAJC10, DNAJC3, DPEP1, DRC9, DSTN, ECI1, EDF1, EGR1, EIF4A2, ELK4, ELL2, ELMO2, ELOB, FAM111A, FAM78A, FBXW7, FEZ2, FGD3, FLNA, FN1, FOS, FTH1, FUS, GBP5, GLIPR1, GLRX, GNAS, GNLY, GOLGA8A, GOLGB1, GPR183, GPRIN3, GRN, GSN, GZMB, GZMK, H1-2, HLA-F, HNRNPA2B1, HNRNPH1, HOXB2, HSH2D, HSP90AA1, HSPA1A, HSPA1B, HSPA1L, HSPA5, HSPA6, HSPB1, HSPD1, HSPE1, HSPH1, HYCC2, ID2, IER2, IER3, IER5, IFI27L2, IFI6, IGFBP7, IL6ST, IPO9, IQCN, IQGAP1, IRS2, ISG20, ITGA4, ITGA6, JAK3, JMJD6, JUN, KLF13, KLF2, KLRD1, KRIT1, LBH, LGALS1, LGALS3, LGALSL, LMNA, LRRC8A, LSMEM1, MACF1, MAP1LC3A, MBTD1, MCTP2, MLEC, MRPL18, MRPL51, MT-ATP6, MT-CO1, MT-CO2, MT-CO3, MT-CYB, MT-ND1, MT-ND2, MT-ND3, MT-ND4, MT-ND4L, MT-ND5, MXD4, MYH9, MYL6, NANS, NDUFA1, NDUFA13, NDUFA3, NDUFB10, NDUFB4, NDUFB7, NDUFC2, NEU1, NFKB2, NFKBIZ, NIBAN1, NKG7, NKRF, NKTR, NPEPPS, NPM1, NR2C1, NR4A1, OST4, OSTC, PACS2, PARP14, PDE7A, PDIA3, PDK1, PDK4, PDXK, PFKFB3, PGPEP1, PHF10, PICALM, PIK3AP1, PIM2, PLEKHO2, PNISR, POLR3E, POU2AF1, PPIF, PPP1R10, PPP2R5C, PPP6R2, PRDM1, PRDX1, PRDX2, PRF1, PRR3, PSMB1, PSMB2, PSMB6, PSMD5, PTGDR, PYCR2, QPCT, RAB30, RAB5B, RALGDS, RANBP2, RASD1, RB1, RBBP6, RBM12, REEP5, RESF1, RFNG, RGS5, RHOB, RICTOR, RIMOC1, RNF181, RNF213, ROMO1, RPN1, RPS27L, RRAD, RSRP1, S100A4, S100A8, SAR1B, SCML4, SEC62, SELENOK, SFPQ, SFT2D2, SLAMF6, SLC10A7, SLC2A3, SLC35E2B, SLC38A2, SLC3A2, SLFN5, SMCHD1, SMG1, SON, SQSTM1, SRPRA, SRSF7, SSR2, ST3GAL1, STAT2, SUGP2, SYNC, SYNE2, TECR, TEFM, TENT5C, TGFBR2, THBS1, TLN1, TM9SF2, TMED10, TMED2, TMEM135, TMEM147, TMEM205, TMEM238, TNKS2, TPM2, TPST2, TRA2B, TRRAP, TSLIG1, TTC13, TTN, TULP4, TXN, TXNIP, TYMP, UAP1L1, UBALD2, UBB, UBC, UHMK1, UQCRQ, VCP, VEGFA, VKORC1, VMP1, VOPP1, VPS13A, WARS1, WASHC5, WDR3, WDR45, YIPF3, ZBTB7A, ZFAND2A, ZFR, ZKSCAN1, ZMAT1, ZNF493, ZNF644, ZNRF3
